Gene lists read by software from the paper's tables and supplementary files (Rummagene). Names were converted to human gene symbols, whatever the organism studied; row order is not kept.

Genes (178): FGD3, HMGA1, HDAC5, CTTNBP2, SDC3, CYP1B1, MAP3K5, NFATC1, NECTIN1, BBC3, MVP, INPP5D, HMGB1, DUSP1, PLVAP, LAPTM4B, STAG3, TBXAS1, KIAA0930, IRAK3, DEGS2, FBXO41, LDHA, COMTD1, HNRNPAB, ASF1B, PLEKHG2, KRCC1, TLE1, KIF18B, MIPEP, PNPLA7, GLIPR2, ZNF385A, TRIP13, KCNK6, SPTBN1, SEC14L4, RAB31, MEX3D, CAMK1D, TNXB, PITX1, FAM171A1, CD96, SKIL, MEF2C, LRP1, ATP5IF1, ENG, MICAL2, ABLIM1, RTN1, ITGA2B, UTP20, SEMA4C, DNAH1, SMOX, GGT7, AGPAT4, IL21R, SLC29A1, FGFRL1, UBA7, PTK2B, ARHGAP30, TNS1, HS6ST1, GABARAPL1, AGFG2, CYB561, NADK2, TGM2, ARL4A, TSC22D3, ABTB1, GRINA, IFI27L2, ABR, KIF3C, AHRR, TM7SF2, EPCAM, HACD3, PRSS23, BTK, RNASE1, SLC66A2, PLEC, ADHFE1, MTURN, BMF, RGCC, BCL2L1, ULK1, CCDC69, ZBTB16, COTL1, KLF9, PNPLA2, BSPRY, TRIM22, KRT13, SYN1, GABBR1, PIM2, ST8SIA6, PLCL2, GPSM1, CERS4, COLQ, TUBA1A, ABCA2, KYNU, PTGS1, TTC7B, METTL13, ABAT, DAPK2, SEMA3C, TNFRSF19, ESPN, NSD2, ATP2A3, ANPEP, CSGALNACT1, MICAL1, TFAM, TBC1D17, ZEB1, HTRA3, KIAA0513, MYO5A, IL9R, PEAR1, GLRX, EMID1, SH3PXD2A, GINS1, ATP8B2, PDLIM1, KHK, ABCC4, TTYH3, LPCAT3, CD274, ARPC3, IRAK2, PDE1B, GALNTL6, TRIM29, TM6SF1, IGLL1, NYNRIN, NOL4L, INKA2, IFI16, DOCK9, PLCB2, IL4R, SLC43A2, SLC14A1, TNFAIP8, NBL1, GPSM3, ATP7B, TMBIM1, YPEL3, FAM178B, SOS1, ITGB7, AMER1, CMIP, KIF21A, STAP1, PLPPR3, TCP11L2, IRF6
Column: NIHMS866513-supplement-supp_table5.xlsx-shTFAM_vs_shNT-symbol

Genes (677): SLC2A1, RAN, HBG1, SACK1A, TACC3, PAK1, KDM6B, CDC42SE1, SH3BP4, EI24, AMD1, AP2A1, ABHD4, GRIK5, MYEF2, ZBED3, HMGB1, NECTIN1, NAP1L3, KIF23, MYC, SLC2A14, FECH, AKAP1, DDX1, LPCAT3, TMEM63B, PPRC1, FAM171A1, RAB3IL1, NINJ1, LIMD2, EIF5A, CCDC86, SLC12A4, BEND4, SYNCRIP, MYBBP1A, CBFB, GAR1, SYNGR1, TUBA1B, ENG, RRP12, EBNA1BP2, FGD3, ASS1, TRIM10, HTRA3, PELI2, ARHGEF12, GALNT5, DTYMK, URB2, CAMK1D, ATP6V1C1, HBG2, TAF4B, JDP2, ANKLE1, CTSL, DDN, PCNX1, POLI, HBD, GLRX5, USP24, HBA1, PGAM5, STK26, NQO1, KIFC1, MADD, SLCO3A1, RFLNB, NFATC2, HACD3, ASCC3, NOLC1, GOT2, HSP90AB1, FXYD5, CAD, PAK1IP1, GBP4, ARHGAP23, PRKAR1B, TRIM29, SCRIB, MAP1A, ZNF711, PRC1, FZD7, ISYNA1, PRDX2, PKP4, ITM2C, SLC2A4, MRPL27, SH2D2A, GMNN, TGFB1, CDH6, STC2, POLR1A, E2F4, SNCA, TNFAIP3, NOL6, NBL1, PDE4DIP, MRPS7, TLCD4, DPH2, SEC24D, GFUS, FUS, NUP210, DDX19A, CYCS, ESPN, NME4, ZFAND1, CCNF, AKR1C3, SLC29A1, CCNA2, RANBP1, ALAD, PIGQ, NET1, TONSL, TRAP1, BIN2, A4GALT, RUVBL2, IPO11, DHX37, KRCC1, TIMM13, RANBP10, NDC1, FAM178B, RHCE, ADCY6, APOL4, DNAAF5, PLEC, VLDLR, LMNA, MAP3K8, YBX1, TUBB, FADS2, FH, ATP5MC1, GNL3, PWWP2B, STEAP3, UBA7, POLR3H, NOP2, PLEKHG2, TTC17, GEMIN4, SDC4, GPT, NAT10, TUBG2, MTHFD1, SPOCK1, SEMA3C, MSMO1, NUP160, OBSCN, UBASH3B, GPR179, DRAM1, PHGDH, SLC6A8, ARMC6, KANK2, TTLL12, DAPK1, RUSC2, LXN, ETS1, TFRC, TNFRSF1A, METAP2, UBQLN4, ASIC4, LPCAT1, SEC14L4, NCAPH, SPTB, ABCF2, MICALL2, ANXA5, ATP1B2, TST, WIPF1, SH3TC2, PTMA, MRPL14, SKP2, ESPL1, RRS1, UTP20, TRMT10C, CCND2, C5, IFRD2, MACF1, THRB, CD47, GPATCH4, STK25, HPDL, SMOX, PARVB, TAPT1, ADM2, C12orf57, CDK1, RAB27A, NUP62, RANGAP1, CCT3, CSE1L, SREBF1, ALDH2, KLF2, PIK3R2, FREM1, GDI1, PNPO, PA2G4, CD164, UBE2H, BSPRY, TNFAIP8, SPTA1, TUBB4B, HSP90AA1, SLC10A4, POLE3, SLC39A14, SF3B3, MAD2L1, RILPL2, DNASE1, VSIG10, ARHGAP11A, MLLT3, CLSTN1, KRT13, CD320, ZNF93, ETV5, PPFIBP1, ATAD3B, ZNF469, DDX54, FARP2, CALM3, NTN1, STK32A, SH2D3C, CLN6, QTRT1, KPNA2, CFH, PFAS, ZSCAN16, RPS6KL1, SLC4A1, PXK, ACVR1, NOP56, PWP2, ABCE1, APOBEC3B, GPSM1, MCTP1, DDB1, CCT6A, HMOX1, SGPL1, EEIG1, HBA2, ATP5IF1, MAFF, TGM2, CLUH, TMEM154, IARS2, TCOF1, STXBP5, MBNL2, PKLR, SLC25A10, SPECC1, COLGALT2, COMTD1, FMNL2, PRDM8, ILF3, DDX39A, COTL1, TUBA1A, ADISSP, HMGA1, FARSB, C1orf198, ALYREF, NCAPD3, PHB2, LAS1L, PLCL2, CD36, IPO5, PLEKHG4, TSFM, ACHE, EPCAM, ITGA2B, SLC18B1, ABTB2, DDX21, PCLAF, EIF2B3, HSPH1, RIPOR1, MKI67, MDN1, SERPINE2, PARP6, TFAM, AHSP, PPP1R15A, TUBA1C, PTTG1IP, PCSK6, LEPR, PLEK2, ARL8B, RSL24D1, CCNB2, PRKDC, CYP1B1, MGST3, RRP1, DHX33, SMYD5, ZMAT1, ABCB10, GAL, B4GALT2, KIF18B, LETM1, HLA-C, PSME3, SRM, CD70, RNF24, HPCAL1, TTC39C, ABR, TRO, LRCH4, IQSEC2, S100A6, RAB33A, CIMIP2A, GLRX, ALDH18A1, CCNE1, SEMA4A, ENO2, CCNB1, WWC3, TSR1, SACK1D, AKT3, NCOA7, XRCC6, SELENBP1, CARNMT1, OGT, PDE4D, LYAR, MIF, GRWD1, ACE, EIF3A, SERBP1, NHP2, AKR1C1, RRP7A, HSPA8, TES, IRF2BP2, PRSS23, EVPL, TM6SF1, SSH1, KIAA1671, ERCC6L, ROBO3, ZNF334, HNRNPM, MYL4, TAGAP, ITPR1, ATP2A3, CLPB, ATP1A1, NOP16, ACSS1, ICAM4, ATP5MC3, RYR3, NYNRIN, BTRC, SLC14A1, HIPK2, RHBDD2, TFDP1, PPA1, CKS2, PLIN2, NFATC1, KIF15, NCOA3, TNFRSF19, FKBP4, SLC38A2, ACKR1, AIFM2, S100A4, EIF1AX, IQSEC1, CCNB1IP1, IGFBP4, PDLIM7, DAB2, POP1, HSPA4L, RTN3, URB1, ST6GALNAC4, XAF1, E2F8, ACTG1, ANK1, TRMT61A, FASTKD4, CD274, HBM, ITGA5, DDI2, EIF1, AMMECR1, HSPD1, TUBB6, ZYX, MAP2K3, PDE1B, TSC22D3, RNASE1, ANKRD44, MYH10, TSPYL2, BIRC5, UNG, PAQR9, HACD4, PRMT1, PPM1G, STIP1, TIMM21, PTK7, PUS7, PTK2B, SLC5A6, ADD2, IL9R, SMIM10, LMO4, FGFRL1, RNF213, FLNA, VGF, BYSL, KIF20A, JAKMIP2, FMNL3, GSPT1, ARRDC3, GEMIN5, DOHH, RHAG, TOMM40, BACE1, CTTNBP2, BMPR2, ABCC4, ATAD3A, HBS1L, ANTXR2, ITGA4, HS6ST1, CKB, TMEM123, CDC20, DNAJC11, GAD1, EPB42, POR, XK, NIBAN2, DLGAP5, CASP4, MRPS34, C1QBP, ATP2B4, EARS2, SDHA, MRM1, TGIF1, NEBL, DDIT3, CHST2, ZNF862, ISOC2, RPIA, SYTL1, IL4R, MRPS17, NME1, TRUB2, PES1, DNAJA4, ZFP36L1, ULK1, PCSK9, SLC37A4, ABTB1, PDCD11, DENND2D, CARM1, ANLN, MGAT5, MIPEP, GAS2L3, MYO1G, HHEX, LCP2, AMER1, DOCK1, EIF4G1, GABBR1, EPN2, PIM2, IDH2, PRKCB, NOC2L, SLC7A11, RABAC1, GGT7, EVC, TUFM, MRTO4, SH3KBP1, PIGW, TBL3, AGFG2, ACSBG1, KIF20B, GUCD1, PGM1, ATP8A1, TNPO2, MRPS2, GBP5, AKNA, TSPAN17, METTL13, ALDH1L2, SLC2A3, EIF3B, DARS2, SLC38A5, SAPCD2, PLK1, PMP22, PHB1, PRDX1, HBB, S1PR4, NUCLEOLIN, NOL4L, LRP1, RCC1, MRPL4, SKIL, MICAL1, DMGDH, ALDH1B1, NCEH1, UBAC1, FN3K, MUC1, NUP37, CDH1, HEMGN, RPS6KA5, AURKA, PRKCE, CHRM3, OAT, NUP205, ELAC2, ELOVL6, CD96, HSPB1, DOCK9, MYO5A, AHCY, IDH1, LRRC59, VARS1, OSCAR, TSPAN13, ZHX3, RFC3, MARCKSL1, HMGN5, FBL, TXNIP, ERN1, SRP9, ZDHHC14, MCM2, SCARB2, HNRNPAB, PUS1, LHFPL2, RPS6KA2, CCT2, LTBP1, PRXL2A, SLC25A27, WDR77, SLC66A2, CA2, SPC24, APEH, HEBP1, RRM1, BUB1, BLVRA, IMP4, REPS2, ALPK1, LAPTM4B, WDR4, GPS2, PLXDC2, EPHB4, XBP1, WDR43, TMEM109, EDEM1, GAB2, CEP250
Column: NIHMS866513-supplement-supp_table5.xlsx-shPHB2_vs_shNT-symbol

Genes (2386): SLC11A1, BKGD, DCUN1D4, IRF6, SEMA6B, CXCL8, VCF2, CCDC14, LPIN2, C9orf72, RPL24, RNASE1, EIF3E, WNT5B, RFNG, ADD2, BBS7, NFIA, ZNF620, H2AC15, TMEM14B, MIPOL1, TPRG1L, PDZK1IP1, FBXO8, ESPN, FRAT2, SLC2A3, GLI4, SGK1, LMBRD1, TSPAN32, TMEM41B, ZNF775, PTCH2, DHRS3, ARFIP1, WASF3, ABCB4, GIPC2, SNX25, HLTF, IFT38, GET4, TRIM66, GPLD1, CXADR, JAKMIP3, FRRS1, PCSK9, PHYH, ASPDH, PML, CCDC122, CNTNAP1, VPS13D, TLR5, WASHC1, HLA-DQB1, C1QTNF6, SSBP3, ZFP36, CYSRT1, ERGIC3, DRAM1, KLHL32, ZHX3, INO80B, CLDN15, GOLM1, BSG, C10orf88, MKNK2, CTSL, TPRA1, NPL, AMT, TMEM150A, SUOX, AKAP4, RAD23A, SLC22A5, KCNMA1, SOFU1, RPS15A, SPATA7, RPS9, MYO1E, CRYBA4, WWC3, SLC22A17, RUFY2, CREB3L1, TMT1A, GPR146, FHL3, PLEKHA4, MID1, JUNB, KAZALD1, SLC12A4, MRAP2, SNX8, TAB3, GAS6, SHFL, AIG1, KLHDC1, NUMBL, MAMDC4, PDGFB, SLC3A2, HELZ2, PLEKHH3, PCSK4, PTGS2, SLC11A2, RPL37A, FCN1, GPNMB, PON2, KCNH6, MRPL55, FBXL8, QNG1, TMEM40, ABHD5, HPN, MAP2K2, C22orf31, TRPV5, RHOBTB3, GAS2L2, TAF8, PIM1, PLCG1, TRPC1, SH3GLB2, ADAMTSL5, PSMF1, SORCS2, RGS16, CLIC5, SLC38A6, ABCA4, RHD, ZNF830, DNM3, RPL36, AMDHD2, TACC2, ACAD8, NECAB3, SHARPIN, NR1H2, CTNND1, ST6GALNAC4, TMEM14C, RNF14, BAAT, TK2, NSMCE3, MLLT3, AKAP19, DDIT3, RNF43, ATP5IF1, TGM2, NEK11, SCNN1D, CELSR2, SLC24A3, UBAC1, ZMYND12, DNM2, ZBTB22, RPS2, PPID, PFKFB4, GIPC1, ETFB, PHF1, PTK2, FAM53B, RELB, PGGHG, FAM234B, CRAT, SLFN14, CCDC191, UBAC2, RIPOR1, MRGPRE, PISD, RIC1, TXNDC16, TMEM187, CHRNE, SLC6A9, TNFRSF19, GBGT1, LRRC4B, SOX21, CELA2A, PILRB, TBXA2R, RARRES1, CALD1, STX1A, SYNGAP1, PGD, ZFTRAF1, RPLP1, LRRC32, MAP1LC3B2, CNKSR3, UBE2B, DOCK9, RPL18, SUPT7L, ABCB10, RILPL1, CCS, GSTO2, RAB2B, MICAL3, NR4A1, THBS3, IGBP1, GPR173, THAP3, MIB2, COL18A1, EPHB6, C17orf100, B9D1, GTF2IRD2, RAB23, TMEM117, C1D, TCEANC, HOXB3, H1-4, CTU1, XIRP1, KIZ, IFT80, OSBPL6, LRP1, DHX58, NBL1, MXRA8, H4C9, LRG1, RPL11, GTF2IRD1, FAXDC2, ETV3L, SPAG16, ZNF524, ISCA2, RFFL, TEAD1, CCDC78, PTGS1, CELF6, BMPR2, PDGFA, LENG8, TMEM141, RGS9BP, SEPSECS, MKS1, STAB1, C6orf163, TBC1D17, TBC1D8B, OLFML2B, GABARAPL2, NOXA1, CIART, PIP4P1, RASL11A, FAM89A, VAMP4, IL21R, KIF5A, SUN1, TBC1D12, PITPNM3, LENG9, H4C5, H2AC6, CYP1B1, PCCB, TSC22D2, SLC25A20, GAB1, ANO9, BLVRB, ASB7, TMEM175, TSTD2, PPT2, PKIG, SLC6A8, FGF2, ZGLP1, NME4, HSPA6, HECTD3, NAP1L5, LTBP3, GP5, RAB11FIP3, TP53I3, TGIF1, BOK, CTTN, MPIG6B, SHISA7, ZC3H6, RPS26, GSTT1, ZNF581, SGMS1, MUC1, PMP22, CELA2B, SPTBN2, NBAS, APOE, PVRIG, FAM193B, NECAP2, CLCN3, TMEM63B, ATG9A, ARHGAP33, CLDN3, CYTH3, LYRM9, GREB1, JMJD4, CAPN5, PFDN5, MPP1, TIMM9, OPTN, PGRMC2, TFR2, LRP11, NRSN1, TTF1, LIPT1, ABRAXAS1, ECE1, DCAF11, WSCD2, TTLL11, AMIGO2, PPP1R15B, RAB27B, ZNF23, ZNF251, APLNR, BEX4, ICA1, KIAA1191, GEMIN8, CACNA1H, SIDT2, CRB2, GSTM3, NET1, HBS1L, BMP8B, JAZF1, MBNL2, SLCO2B1, H3C4, NPC1L1, EIF2AK1, ACSBG1, PRDX2, FANK1, SERPINH1, U2AF1L4, REM1, PCK2, INSR, C3, MZF1, SLC9D1, GALNT10, TRMT1, TTC21A, SLC25A39, ZNF433, CBX7, AGFG2, PROCR, EMX2, CDK11A, NAT14, JOSD2, ARHGEF10L, SNX32, FKBPL, RTL9, MS4A6A, GMPR, NME5, OAT, SLC25A37, KCNN4, JAK2, RAP1A, LIN7C, LYSMD4, C1QC, HSD11B2, FCGRT, THRB, GSTO1, REPS2, AP2A2, RHBDD1, STAM, EVI5, PHETA2, EIF2A, TSLIG3C, CAPN12, JRKL, GRN, DPH1, FDXR, TNFRSF14, PLAG1, BCAR1, RNF187, PLEK2, AMMECR1, PTS, GDF15, ZP3, REC8, C14orf93, SNTB2, SYNGR1, CADM3, HMOX1, LGALS3, MXD4, ULK1, PRX, FXYD3, MAPK1, H3C7, SLC37A3, RYR3, H1-0, EPB41L4A, GP9, RXRA, AKR1C2, CRISPLD2, LDLRAD2, RAB12, RINL, AKR1C4, SCARB2, VWF, MGST3, QTRT1, GPCPD1, KLF1, CLCN7, RTN2, APOL2, RIOK3, PSD, ZSCAN2, MACROD1, FAM114A2, ACOT1, CORO1B, MINDY4, KDM7A, APOL4, SH3TC2, ARRDC4, OPLAH, MROH6, GCLM, ARV1, FLCN, ATXN2L, JMJD6, MAFF, STRN3, SERINC5, TMEM115, PLPP7, SYCP2L, C5AR1, ARL9, WIPI1, RPS27, FBH1, MORC3, TARS3, CYB5R3, A2ML1, RPL10, SPIN2B, FAM13A, UNC13B, USP6NL, NATD1, HINFP, ELOF1, PPP1R3B, TAC3, TUBG1, ACAD11, EIF1, SEC14L2, TRPM4, MMD, PAN2, ARHGAP42, IFI27, PIR, DCDC2B, TOMM7, OSM, RCOR3, NHLRC4, SREBF1, G0S2, FAM156B, VPS50, ABCC3, BTRC, PTGDR, ADAMDEC1, RBM5, RTL8C, SLC25A25, IL1R2, YJU2B, RNPEPL1, TMEM86B, TMEM98, SLC29A1, THG1L, RAB11FIP1, STXBP1, NOL3, PAPPA, MMP23B, CPOX, SLC25A43, CCL4L2, MTERF2, MMP19, PARP10, WDR13, RAB6B, CPEB4, WDR27, ELOVL1, HS1BP3, CCDC154, SLC39A8, SMPD1, GOLGA6L9, PAIP2B, MANSC1, IMMP2L, DHRS13, GABARAPL1, KLHL18, TAGLN, UGCG, CRTC1, PTGES, MRPL2, LTBP4, LCAT, IQCC, CMTR2, LONRF2, CALCOCO2, SAP25, TMEM219, RNF5, FAM178B, SDHAF4, PHOSPHO1, GRTP1, RHOC, FOXJ2, PSMD6, BAP1, E2F4, VPS28, SACK1F, RPS29, TCP11L2, ITLN1, CCDC152, APBB3, CA2, TERF2IP, NDEL1, SP6, RPL18A, ATF5, PLXNB3, KLC4, NECAB1, TSLP, CR1L, CHAC1, LRRC2, C1orf116, HIGD1A, PRAG1, TRADD, ALDH3B1, SEC14L4, PLA2G12A, SRI, LGALS7, ELOVL6, H2AJ, ALPL, KIF1C, HES5, LSMEM1, ABCB6, ACSM3, RRAD, CCDC112, DNAH14, PXMP4, CBS, TRIM4, FBXO34, AIFM2, HR, OSTM1, ATG2A, SLC2A4, KLHDC2, LRIG3, FBN1, TRIP6, FBXO3, NPHP3, DPH5, PDK3, RAB5B, ELMO3, APOBEC3B, BAD, MAP2K3, CFAP70, DCTN3, FBXW4, NFE2, SH3BP5, UXT, PECR, BCL2L2, LRP12, ENGASE, DOCK6, ATP6V0A1, PTGDS, H4C15, TOP1MT, LRRC56, SLC41A1, FRMD4A, FHDC1, ITSN1, IL13RA1, POLR1D, USP6, RAP1GAP, ZNF358, TSPYL2, ANAPC10, ASAH2B, EPHX1, KALRN, TSPAN10, RRAGB, GLRX, RPL14, THRA, CAPS, SELENOP, HSDL2, ATM, B3GNT9, GPT, PNKP, RORA, PLA2G4C, FCSK, PTPRH, SLC2A1, DPEP2, KMT5B, CAVIN2, CIRSR, GFI1B, REXO2, ZNF436, KLF13, NRP1, PIP4K2A, EPB41, PLLP, EMD, GDPD5, COPZ2, IGSF3, PPME1, CDC34, LYSMD1, SLC25A42, ABI3BP, ABCC5, AIRIM, CSDC2, NINL, GABRB3, TAX1BP3, MITF, MEF2B, PLEKHF2, HIKESHI, PPFIA3, MARK3, TRIM5, RDH10, TUBAL3, YOD1, LEPROT, EXOC3L2, EPOR, ICAM4, ANO6, GCHFR, CRADD, NAPEPLD, KRT13, HAGHL, NUPR1, CAST, EIF1AY, TBC1D32, TAF1, OTUD1, TSC22D1, TRAK2, ERRFI1, FCGR3B, GAL, TSKS, PLIN4, CAMK2D, OR13A1, ARHGAP8, FN3K, TOM1L2, H4C3, ZNF846, MCRIP2, REEP6, CPM, FECH, GAREM2, AARS1, RPS18, SOBP, ALOX5, SLC2A12, OVGP1, TIGD6, SLC25A4, RSAD2, PLTP, NEDD4L, A4GALT, SIRT4, SLC48A1, KIFC2, SAXO5, NEO1, CHID1, ICAM5, EHBP1L1, AQP2, CTSB, ALAS2, ROGDI, NHSL3, PAX9, TCF3, CCDC183, PCYT1B, GARRE1, CREB3L3, AP3B2, ANKRA2, SLC44A1, ZNF273, HSPG2, OTOP2, ITGA2B, ALKBH2, ACSS1, LILRB4, C20orf144, CDC42BPA, ABHD4, GYPA, ENG, LY6G5B, PLIN2, R3HDM2, TBC1D20, PRAF2, LEPR, UBE2F, PRKD1, WDR59, ILKAP, TST, ADRA2A, TRPC6, SRPX, UNKL, RNF215, TOM1, PRICKLE1, TRIM10, KLHL35, DECR1, CTSE, GFOD2, PKHD1L1, GUCA1B, NT5M, SPHK1, ITPKC, ATF4, RRAS, CLDN4, CNNM2, TNFRSF1B, IDH1, FOS, BPGM, AKAP8L, ZNF558, IRF9, CD1D, CNRIP1, RASIP1, SPTB, RPS15, EPN2, LPAR5, PIGL, VEGFA, PDIA2, RPL3L, KCNK1, PVALB, IER5, FKBP5, PLCL1, CSNK2A2, NPEPL1, USP21, TPSD1, ZNF419, LMNA, FSD1L, DEDD2, BCAS3, CD70, CLCN4, CLDN9, IL18BP, HMCN1, VSIG4, PYCR1, MAFG, ANTXR2, ATF3, DPF3, FTH1, HEXIM1, IFRD1, NUDT7, WBP4, FOSB, PARP12, TOP1, VPS33B, CDK20, CRELD1, CITED2, SCPEP1, NDFIP1, OTUD5, BEND2, HPS1, PGBD1, ANO10, PTPRR, CFAP77, NBR1, PROS1, RTL8A, METAP2, ACCS, CCNL1, ST13, COG7, INTS6L, H4C4, TRIM6, ABCG2, CA3, GTPBP6, NHLRC1, ZNF280D, CEMP1, MICALL2, SPON2, FSTL3, HCN3, ITGB4, JMY, PRR5-ARHGAP8, ARHGDIG, DDX17, TPCN1, ST3GAL1, RB1CC1, ITGB3, USP48, CDKN1B, BEST1, RFPL2, SPPL2B, RPL9, CNOT10, SLC2A4RG, GASK1B, SESN2, CREM, BNIP3L, CARD14, CALCOCO1, CSF1R, EGR1, ZNF185, LETMD1, ASF1A, GALNTL6, FGF17, PHLPP2, DNAJB2, ZNF34, ELOVL7, CYTH2, AXL, RNH1, ZNHIT1, CLCN6, DMTN, LPIN3, EIF3H, KANK2, EEF2K, KIFAP3, RPL31, CBX4, CFAP68, NCEH1, SLC30A2, DNAJA4, PKN2, RPL34, NT5C, SDSL, PTDSS2, ACADVL, CHRNA2, DMWD, SLC40A1, ACOT8, PNRC1, BPHL, DAG1, THTPA, PCMTD1, SACK1A, LILRA6, PPP1R15A, ALKBH6, NCKAP1, TNNI3K, NBPF3, TMPRSS11F, ZNF696, SUPT4H1, CD163L1, MAN2C1, DDX60L, IER2, SBDS, TMEM200B, S100A6, PPM1A, FCGBP, MAPK15, DERL3, SERPINE1, MTUS2, PPFIA1, ZC3H11A, ZNF862, HPSE, TUBA8, GUCD1, EIF4A2, PEX12, DGKQ, RPS4Y1, ZFP36L2, STRADB, NLK, SQSTM1, SNX15, CYP2D7, UBE2H, ANK1, TMEM63C, ACOT2, C19orf33, CCNL2, CTH, PAGE2B, CLEC4E, NOP53, DDHD1, RENBP, GALNT5, FAM50B, EZR, ACKR1, TBCC, UBE2V1, SENP7, PRPSAP2, MORN4, EIF3D, SNX9, FAM24B, CMTM5, ARHGEF12, ASAP2, C1QB, FAM50A, TLCD4, UBE2G2, VWA5A, CLDN5, TMEM9B, STK25, TFRC, NUP62CL, PLXNA3, SRD5A1, TUFT1, TM7SF2, ZFYVE21, CEP126, C11orf21, APOL1, GATA5, GKAP1, SPATC1L, YPEL5, TSSK3, ECHDC2, ELK1, KCNJ14, RASGEF1B, ENPP4, RGS20, TANGO2, KCTD11, CALB1, KHDC4, IDUA, RPL32, ENPEP, PGBD4, NRP2, YBX2, MAP1LC3B, DTWD1, ZNF175, LGALS7B, GSTA4, PPOX, PIK3R3, KLHL21, PYROXD2, BAG3, CD46, PICALM, ATG16L2, POLL, ZNF692, GPRASP2, BMP6, FBXO7, STK24, MAMLD1, CLDN22, CYP3A5, TAL1, PRPS2, SCG3, GSAP, PQBP1, GGT7, FLT4, NUP42, ACTR10, WBP2NL, CD163, FADS3, CBLL1, LRRC23, TMEM138, AFAP1L1, NEXN, HBG1, PARP15, TP53INP1, MGAT3, PARVB, ARVCF, MMRN1, TJP1, FKBP1B, CYTH1, CHSY3, SLC16A9, RYBP, CCDC28A, HSPB1, MAST3, NAPRT, CA1, SYPL2, PRR14, RWDD3, PLEKHH2, IL17RC, C9orf40, PDK4, CDKN2B, IRAG1, H2BC3, GTPBP2, BSCL2, SEMA4B, RPS28, FRS3, EIF1B, CCL4L1, OTUD7B, GNPDA1, MRC1, FAM117A, LRRC14, KLF3, RHCE, DEDD, ING4, SURF1, DDX60, CENPT, HS3ST2, RPS14, ROR1, HES2, SATL1, CLK1, IRX3, DNAI4, FHIP1B, SPESP1, RIMS3, PER1, MACROD2, STK11, GCLC, CKB, ST6GALNAC1, MYO6, ARIH2, TCF25, SSC4D, ZDHHC8, MAPRE3, DCTN2, AIDA, CDC37L1, PLD6, POLI, RPS16, PLA2G7, CLEC7A, RPL29, LIN37, PPIP5K2, DGAT2, CHMP1B, TMEM233, MINK1, RPL35A, DDX3Y, RPS6KL1, MAN2A2, GLRX5, PLXNA1, PI4K2A, HOMEZ, LSR, GXYLT1, NDRG4, EZH1, KCTD17, OAZ2, ST7, ATG4A, FCRL6, STYX, ZMAT5, CD68, ALAD, H3C3, NPB, EPS8, HEY1, PCK1, JUP, TMEM119, HDAC10, TCTN1, ARL15, KLHDC8A, LAMA5, FARP1, WSB1, PRRT1, CYBRD1, TUBG2, UCP2, FAT1, STX4, SPINK4, H2AC8, RPP21, FBXO25, RPS25, CITED1, WBP2, EMILIN3, FOXO3, H2AC11, H2AC18, ANXA9, JUND, CARNMT1, AKR1C3, PNN, LMBR1L, AVPI1, SAMM50, MAFB, HSF4, DEPP1, MFSD2B, TET3, DHTKD1, LBH, FBF1, BNIP3, RPS4X, WDR19, PITX1, RGS6, CTSH, ACOT13, SIRT3, EPN1, LHFPL6, EIF5A2, MKRN1, PRKAR2B, TSGA10, RUNDC3A, TPST2, TMEM42, FZD7, ALKBH7, RHOB, HBG2, NUDT4B, MYO1D, CPS1, ITLN2, PBX2, TSPAN17, PDIK1L, LRRC24, ABTB1, ENKUR, AQP3, KDM4B, SLC26A2, TRAPPC6B, MAST4, NACA, PAK1, MPPE1, MPP7, TRIM29, NIPSNAP3B, SNW1, SFXN3, GPKOW, CRYM, DEXI, REXO1, KIF26A, OCEL1, CHPT1, MLXIPL, MARVELD2, SEC22B, H3C11, SOX6, GNPDA2, CBLN3, ESAM, MINPP1, SLAMF8, CREBL2, ZER1, PABIR1, ZDHHC14, LHFPL2, FAM47E, THBS1, ZCWPW2, PRIMPOL, TCAP, CARS1, BCL2L1, H3C15, TMEM161B, CMPK2, GNB2, LRRC4, PPARD, H3C14, DNAJC4, ALDOC, LGMN, SMIM43, CBY1, GAD1, NFIX, ITGB5, ZNF580, SERINC3, H4C14, RNF113A, MBOAT2, CCDC50, STK32B, ADAT2, H3C12, PTCRA, EXD3, MSR1, C1orf105, GUK1, IFFO1, OGT, C5orf24, AP2B1, PRKAB2, ALDH3B2, SLC10A4, MOB2, HAGH, C22orf23, ZNF451, SAV1, PFDN4, MAP3K10, P2RX6, GPR52, GIGYF1, FUZ, TLE1, SHISA5, AMHR2, ASS1, EFNB1, DPCD, DEGS2, CD2AP, H1-3, PCSK7, LGI4, H3C2, POF1B, STEAP3, RPS12, SPTA1, TMEM8B, HEBP1, HMBS, MYLK, PNPLA8, FCHO2, RPS21, USP44, SLC25A21, CGNL1, RBM41, KCTD6, ANKRD36B, NECAP1, CLK3, GFUS, ZNRF1, DNAI7, H4C8, LYSMD2, CDH6, AGRN, SEC14L3, REEP5, IQSEC1, PCP2, CCNDBP1, MYL5, PPP1R13L, PKDCC, ADAMTS2, BCL2L15, PIK3IP1, SEMA3B, LDHD, SHLD1, PIBF1, PHLDB3, DCAF6, SDC3, MYO1C, GP6, PFKFB2, NEK9, L1CAM, STARD3, GNAO1, CYP4F12, DDHD2, HBP1, SPP1, DCAF15, ERI1, CMKLR1, KMT5C, IL15RA, MMP9, RNF182, TMUB2, TMEM129, PATE4, RPL5, KAT2B, ZNF579, IGF2BP2, CSNK1A1, TMBIM1, LYPLAL1, CYTL1, LRRC8E, HSPA4L, IL1RN, GDI1, PDE3A, CD80, CCDC9, KGD4, ALOX12B, MRPS17, GPR176, CD14, RILP, DCAF16, SELP, LY9, SACK1H, HTATIP2, GIMAP8, SRRD, VAT1L, PDCD4, MORN1, PPP1R16A, TPP1, FAM234A, SLC25A38, PABIR3, SORT1, CCDC159, SLC10A3, ACOX1, RARG, WDR26, MUS81, TENT5B, YIPF4, WDR97, HSD17B6, ADCK1, ADHFE1, FAM110A, GNB5, VAMP3, SDC4, OGA, TTC38, SYN1, AGER, TSC22D4, KCTD12, ZMYM6, ENO2, PAQR9, FOXO4, FGFR1OP2, CPEB1, GRINA, CDC42EP4, CNOT12, SDCBP, ZNF25, IQSEC2, RMDN3, ZFC3H1, NMNAT3, TMC5, GP1BA, F2RL3, DVL1, POLR3GL, TUBE1, DUOXA2, KLF9, PLPP3, JAKMIP1, DSTN, ADORA2A, ANKRD9, COX6B2, DDIT4, SEMA6C, BCL11A, TSPAN6, ACSL1, VAMP2, CDKN2A, HABP4, PODNL1, NAT9, NAPA, PIGQ, SULT1A3, FRAT1, LDLRAP1, RPS8, GSTM4, NOX5, KRT19, IGSF9, USP45, VWCE, ID2, CDK8, SPATA9, FAM174A, MOSPD1, PMPCB, PNPLA4, CD36, BBOF1, DPH6, PPEF1, ATP8B1, WDR5B, PPARA, UBXN1, CASTOR1, ZNF563, KHK, VPS52, KATNAL1, IER3, ARL2BP, DNAL4, RUSF1, SPSB3, TRUB1, WNK3, MXI1, KIAA0513, KAT2A, H2AC19, NID2, SPIN2A, TUBB2B, DENND10, PARD6A, TAF4B, TTC39A, GAS2L1, FNIP2, HBM, C16orf86, MYL4, TNS3, DCUN1D1, UPF3A, TP53INP2, RABGAP1L, ITGB1, MITD1, OR2AT4, C3orf18, PGAP3, RPL38, TUBB2A, PDE6A, WDR45, S100A10, CAPRIN2, TSPAN5, H4C1, ARRDC2, XK, ZRANB1, ERMAP, STARD10, KLF10, HBQ1, ZSCAN16, PSMG3, DUOX2, CSNK1E, RPS3A, ABHD6, ISG20, PGF, ALOX12, TRIP10, MLPH, CASP3, LMNTD2, SLC67A1, RPS3, RPL36A, SLC43A1, FAHD1, TXN2, TRAPPC6A, ESRRG, FOXO3B, CLCN2, TSKU, SERTAD3, ANAPC16, LTF, EIF3F, ADORA3, SYF2, FGFRL1, LHPP, TXNIP, MIGA2, VCF1, FKBP8, SCGB3A1, MDM4, NYNRIN, H1-5, DNAJC11, AASS, AK7, BCL2L11, CCDC32, NUDT4, PIP5K1B, PCMTD2, MOSPD3, CLIC2, KREMEN1, GADD45A, C11orf68, CFAP20DC, ZFP36L1, MAPK8IP3, PARP3, TTYH2, RHBDL1, KLF2, TGFB3, ADCY6, GALC, ACE2, RPS17, APPL2, BBS2, AK1, EXOC8, LNX2, ACP5, APOL3, ASB6, SLC25A27, MPEG1, RGS2, PLEKHG4, PKDREJ, PLIN5, H2BC21, RADX, NARF, ZBTB7B, CYB5A, AAMDC, TG, RETREG3, FMOD, RAB40B, TGFB1I1, CLYBL, SH3YL1, ZNF276, RNF208, TIGD1, TSGA10IP, ATP6V0D1, QSOX2, HK1, ASAP1, PLAC1, HOOK1, SNAPC3, LAMB3, H3C10, LIME1, ZFYVE27, C1QA, MMEL1, ANK3, STK16, LPP, TNNI3, ZSWIM1, EPS15, TBPL1, DPY19L2, AREG, SLC26A1, BTBD8, TMCC2, ZAR1, LXN, WFDC1, ACYP1, ZNF404, ULK2, ABLIM3, RALGDS, RIPOR3, HEMGN, RANBP10, RPS19, HSF1, CSF1, CLBA1, SPACA9, DYNC1LI2, CA11, RNF217, NEK1, EPB42, HDHD3, TNXB, RPL8, TNS1, SCAND1, MAK, PNMT, KLHL7, H2BC12, TRIB2, NPIPB3, TPSB2, ARHGAP23, NUDT6, SOHLH2, CCN2, TESK2, SLC12A9, HDAC5, ENPP5, DYRK1B, SLC31A1, ACAP3, ZNF622, H1-10, GOLIM4, S100A4, ETNK1, RFESD, CPEB2, KIF13A, CD209, DCAF8, MAP1LC3A, SIRT2, CDK5RAP3, H1-2, ZMYM5, NACA2, KLF11, KMT5A, BOLA1, ANO5, DDN, RPL17, NCS1, TSPO2, ROBO2, F2R, FBXO32, P4HTM, SLC6A19, EEF1B2, RPL12, PHYHIP, PLSCR4, NSMCE2, EGFL8, H2AC25, AMY2B, H2BC18, DYNC2LI1, CAPS2, ZBTB7A, SH3BGR, CEMIP2, MAP9, SIN3B, STK36, ELMOD3, STRIP2, MRPL34, MICAL2, SIRT5, ODAD1, SPTLC1, ANGPTL4, CLDN7, NUDT19, NXN, MBD6, PRKAG1, ZNF133, KIAA1328, HSD3B7, SMAD3, NFKBIL1, ABCA7, PCSK1N, PPM1K, ZNF529, ZNF396, PSTK, UROD, RPL37, BTAF1, MRPL45, UBXN10, WHRN, ELL2, ATP7A, SHB, TRIM7, LILRB5, CYP2E1, ZMIZ2, SNX24, AREL1, KLHL24, HSBP1L1, ARL4A, RASD1, PEDS1-UBE2V1, PDCL, RPL7A, HDAC6, UROS, FLT3LG, PHYHD1, PALM, TBC1D23, TMEM120A, ANXA4, EMID1, HAUS3, MYCBPAP, DGKA, KLF6, BRF2, PMM1, FAM156A, FAM131A, OFD1, ENO3, FAM8A1, SS18L1, SULT1A4, MTSS1, KCTD7, LIG4, UNC45A, FZD4, DNM1, TTC8, TRIM63, ABCB9, OSBPL7, SAMD5, CD69, SLC35D2, ACADS, PRICKLE4, PDE4A, PSAP, UBE2J2, RMND5B, AQP1, MAD2L1BP, SFRP5, PEAR1, VPS9D1, PHF7, LMO2, STX16, RPL28, GAB3, BSDC1, CCL4, SEC22C, ADD1, PPP2R5B, KPTN, TECPR2, CR2, DHRS12, UNC5CL, GYPB, N4BP2L1, CCDC69, KLHDC8B, RGS11, APOBEC2, CFAP58, LOC728743, PTMS, CSGALNACT1, DMPK, SOD2, PTP4A2, PRKAR1B, SIRAL2, BBS5, CARF, PC, ZCCHC14, CABP7, C6orf89, CCNE1, TJAP1, SELENBP1, HES6, LRRC7, PMAIP1, FHIT, SPTBN4, CLEC1B, KLF15, RYK, TSC22D3, ASNS, ITPRIP, MGAT4B, GRHL1, RAB13, NFKBIA, S100A16, PKD1L3, HMGCL, TOB1, FOXH1, IRS1, LRFN4, EPCAM, SLC43A2, YIF1A, WDR31, MVP, TPM1, TOM1L1, ZNF345, EFNA1, DYRK3, ECH1, MAST1, MACO1, AFMID, CSPP1, PPDPF, HEMK2, ZFPM1, RFXAP, LIN7B, SIX5, RBM38, ISCU, STPG3, ZNF653, F11R, CCDC27, CISH, ST8SIA1, CDKN2D, RAB3IL1, PNPLA7, TJP2, ELMO1, LRRC26, DNAJB4, CCR10, SLC14A1, CYP27A1, SDR39U1, FBXW7, DNAAF9, H4C2, STX7, TANC1, ZNF514, ATN1, SNAP47, KIAA1671, MTMR12, YPEL3, PRRT2, FIS1, ADIPOR1, KEL, PCOLCE, FAM3A, POU3F1, MED8, CDC26, SSX2IP, ZSWIM5, PCYT2, NR4A2, INCA1, STOML1, PRKAB1, ATP1B2, ACSS2, GSTM2, MST1, RCCD1, RNF123, VIL1, GPR155, ZSCAN21, USP15, GOLGA1, GALT, TRIM58, SAMD14, COLEC12, SOCS2, HPSE2, MINDY3, SPRY1, RNF11, RTL8B, PIM2, AZGP1, ANKRD24, BTBD19, RHOT2, CDK10, CHKA, WASHC2C, BLVRA, GALM, CYB561A3, MAT2A, ACAD10, CYB5R1, BTG1, CXCL5, APOC1, LGALS3BP, KHNYN, AGPAT5, OSBP2, BTG2, GTF2IRD2B, FAR1, DSTYK, SRC, TNFSF9, OGFOD2, GNG2, NFKB2, IGFL2, DORIP1, ALG13, BBS1, PLEKHM2, PEX11G, MKNK1, SELENOO, IMPG2, NME3, TRIB3, CDH1, GDPD1, MTURN, IGF2R, SCRN2, GATA1, RPL26, ART4, CYP21A2, SLC36A1, CDC16, CFAP251, RAB30, JUN, KCNQ4, LYRM7, BTNL9, SMTNL1, MYOM1, SAT1, SEC31B, LSMEM2, FUCA1, KCNH2, TSTD1, TMPRSS9, P2RX5, B3GALNT1, FAT2, TMOD2, RPLP2, ZNF446, ST6GALNAC6, AGPAT1, FUT1, CTSF, NDRG1, NR5A1, AP2A1, ZNF205, TMOD1, FFAR3, ZBTB4, IFIT3, PSMD9, OSBPL2, SEMA7A, H4C6, KIT, IRAK2, PKD1, SLC9A2, PPP1R1B, SEMA4C, C1orf198, PLPP4, IFNK, KLHL27, SVBP, PHETA1, ARGLU1, MBD5, PRPF39, APBA3, AGBL2, EBI3, F2RL2, NDUFA8, ATF7IP2, DNAJC28, AMFR, GYPC, BBS4, ISOC2, DECR2, DDX52, HDAC11, SMAP2, UBN2, SERINC2, RCL1, CD27, RRAGA, PDE2A, CD58, SLC4A1, ACHE, YPEL4, MAOA, RPS5, ACAT1, HEPACAM2, ARMCX3, RGS10, ZC3HAV1, MAF1, ALOX15B, RELN, OR1J4, PIK3R2, ANKZF1, ITGBL1, CAMTA2, TMEM86A, EFHC1, MFHAS1, TPSG1, VWA5B2, ST3GAL3, SULT1A2, SLC37A1, TSPAN13, PTOV1, SMCO3, SGPP1, TCEA2, LGR4, H2BC11, RSRP1, C12orf60, QPRT, FZD5, SIAH2, SLC30A10, BBS12, EPHB4, ANO8, BSPRY, HIF3A, WIPF3, EMP2, PKLR, IL11RA, TTC13, STIM2, AFG3L2, IFTAP, PRKN, NEIL1, GLCE, ADCK5, SNX21, OGFOD1, TRIM67, OSBPL3, ZFYVE1, FPR1, CNN1, MED25, TTC32, SLC44A2, CA8, RHAG, UBXN6, RAB9A, TDRP, SLC22A23, SH2B1, EIF4EBP3, ACBD4, EPS8L3, SNAP23, SFXN5, COL7A1, NDUFA5, UPK1A, ZSCAN26, MPST, AHSP, GPR37L1, MTHFR, STX2, SLC66A2, VXN, MRNIP, RBCK1, NRBP2, ATP6V1C1, RASSF7, BRI3, TUBGCP6, ZNF277, EPN3, LDB1, DUSP1, SMOX, SPRR2F, AKR1C1, HPS4, ANKH, RPL13, ACSL6, SLC5A2, ZCCHC24, SMAD9, JARID2, CFAP263, PLA2G6, BBC3, SIGLEC1, PDE9A, CMBL, PDE5A
Column: NIHMS866513-supplement-supp_table4.xlsx-UpRNA_all-Gene_Symbol; NIHMS866513-supplement-supp_table2.xlsx-Upregulated_A0vsA5-Gene_Symbol

Paper: PMC5771482 (part 1 of 9)
